Paper: PMC11161775
Gene lists read by software from the paper's tables and supplementary files (Rummagene). Names were converted to human gene symbols, whatever the organism studied; row order is not kept.

Column: pnas.2317790121.sd01.xlsx-Fig_5-Fig_5E; pnas.2317790121.sd01.xlsx-Fig_S8-Unnamed_0
Genes (13): MYC CCNA2 ZEB1 LEF1 AXIN2 MMP7 MMP9 LGR5 HNF1A CDC25A TWIST2 LAMC2 CAMK4

Column: pnas.2317790121.sd01.xlsx-Fig_S3-Fig_S3B
Genes (9): CDC25A CDCA8 MYBL2 SSRP1 CCNE2 BUB1B CDCA3 CCND1 CCNE1
